Paper: PMC3772113
Gene lists read by software from the paper's tables and supplementary files (Rummagene). Names were converted to human gene symbols, whatever the organism studied; row order is not kept.

Column: jkst-2-e24777.nxml--Molecule
Caption: STAT6 is activated by IL-4 and IL-1**3**  Table 3. Putative regulators for both osteoclast and macrophage cell–cell fusionMCP1(CCL2)LFA1ICAM1MFR(SHPS1)CD47DAP12TREM2SykMMP9CD36Rac1
Genes (8): CCL2 CD36 CD47 ICAM1 MMP9 SIRPA TREM2 TYROBP
